Source: Rummagene, which extracts columns of genes from supplementary tables. Genes are given as human symbols even where the study used another organism, and not in the table's order.

Genes (6): AGT, CAMK2D, LPA, PCSK9, TTR, VEGFA
Column: v1.xml-Table_6-Target_Pathway

Paper: PMC13807074
